Source: Rummagene, which extracts columns of genes from supplementary tables. Genes are given as human symbols even where the study used another organism, and not in the table's order.

Genes (767): MOCOS, FCRL1, PIK3IP1, IL10RB, HNMT, RHOA, BLK, FCRLA, EXO1, IL17A, MC5R, CD27, KIR2DL2, CLEC7A, PDCD6, PORCN, FCGR3A, CCL3L3, DGKH, USP9Y, LRRC42, PROK2, CPM, CDH3, COX7A2L, TIGIT, ANKRD22, CLEC4C, CD1D, LIPA, OGT, CXCR1, CAMTA1, ADAMTS3, FADD, IL32, FOSB, REPS1, GATM, LIME1, SMAD4, CD70, ITGB4, ILDR1, S100A4, IGSF6, TAGAP, RRAGD, LST1, GDE1, CCNA1, PHRF1, CALD1, CCL21, FCGR3B, CSTA, CENPF, ASGR2, KRT80, CTSZ, IGF1, CTSS, F13A1, CYRIA, ITGB1, MARCKSL1, FPR2, PARVG, UBD, SETD7, IL17C, NKG7, C5AR2, GM2A, EXOC6, RCSD1, ADAM28, SPP1, THBD, DAB1, ZEB2, HDC, RAET1E, CD52, TREML4, FURIN, ISM2, P2RX5, PTRH2, HLA-E, ACP5, CD48, CD200, CD59, CD6, VNN2, CCT6B, TRAF3IP2, ABCA1, FGF7, SKAP1, PLAU, CDK5, CD3G, TNIP2, FABP5, FCER1A, C2CD4A, CNR1, DOCK9, ATIC, FCRL6, IL17RE, CD209, STAT5A, AXL, CD40, TLR9, F11R, ASB2, HAPLN3, KLRF1, ACTN4, PSMC4, SH3KBP1, DBNL, COL4A4, XPO6, FCRL3, PHLDA1, APOL3, KIR2DL1, DUSP6, LAMP2, TREM1, FFAR2, ABAT, CSF3R, FGF2, GBP3, NUCB2, GREM2, SIGLEC10, DAZAP2, SAMSN1, DDX17, GFPT2, HS2ST1, TNFSF14, BIRC3, EVI5, TNFRSF17, FRAT2, CYTH1, HK3, STAT5B, HSPA4, RBMS3, CXCL1, PLEK, CSNK2A2, HVCN1, ANXA5, TNFRSF10C, IL17F, STX4, ATP6V1B2, MAK, NOL11, STAP1, CD53, BRIP1, SELE, CCR9, STAB1, SFXN3, HUNK, SPCS3, SIGLEC8, ITGAM, LAIR2, RAB1A, ADAM12, CLIC3, TBX21, CD83, DAPK2, CYP27A1, CCL13, RUBCN, RUNX2, FCER1G, BCL6, CLIC2, NTRK1, ARL1, SCG2, EMP1, MICA, METRNL, ALCAM, CREB3L4, ALDH3A2, COL4A1, BBS12, BTN2A2, PRSS23, PNPLA6, IRAG2, CD207, FCGR2A, IL34, MRC1, ATP5MG, CD3E, KIR2DS1, CCL18, MSRB1, RARA, IL26, DACH1, PTGS2, CD300LF, CLEC9A, ETS1, CR2, LSP1, CCL20, RNF125, TMPRSS3, B3GALNT1, CD151, SLC6A4, CXCR6, NPL, CLEC4A, GLUD1, TRIB2, CASQ1, CSF1R, FUT5, KNTC1, PNOC, TSLP, NRP1, CCL4, CD55, METTL21A, ST8SIA4, MYC, CLTB, TXNIP, SH2D6, ADAMTS12, NCR1, TREM2, INPP5F, PDCD1LG2, SLC18A2, CYBB, FKBP4, CD101, GPR65, ITGB2, RPL37A, KIR2DS4, FERMT3, CD109, LGALS1, IL2RB, ICAM2, C1orf54, GPR25, UPK3A, WNT5B, BIRC5, SLA, CLEC5A, CAPZA1, ABHD3, FCN1, HRH1, VCAM1, B3GAT1, NCR2, GATA3, C1GALT1C1, BASP1, CCR2, SIRPA, CD3D, GMPR, RETNLB, PGGHG, CD37, MMP12, FPR1, TYRO3, CCDC88A, CCR5, OFD1, IL5RA, PTGIR, STAC, CCNA2, TNFRSF1A, EIF1, HLA-DQA1, MICB, CD19, MFAP3L, IFI16, RRP12, CD38, ENTPD5, AIM2, CRTAM, COL23A1, TMED2, CD84, BACH2, KIR2DL3, FZR1, FCGR1A, CTPS1, CA2, CMKLR1, VIM, TNFRSF6B, GZMK, LRP1, GAB3, CASP3, TCL1A, UBASH3A, LILRA5, CDHR1, PDPN, ZCCHC2, UBA52, CD300E, FCGR2B, EMP3, KRT23, HDAC9, DAB2, KRT86, IL1RN, FUCA1, CSTB, DLC1, SAV1, SLC15A3, TMBIM6, HIVEP2, CD79B, HOXA1, PELO, AIF1, PTGES2, RNASE3, KLHL21, FOXP3, SIGLEC1, CDC7, CSF2RA, HAL, IDH3A, DPP4, ACTR3, CD33, SLAMF9, GPSM3, FN1, CD8A, BST1, DOC2B, MAGED1, P2RY10, S100A9, SIT1, ITIH2, AMPD2, CEBPA, LAMC1, LCK, ALDH1A2, LGMN, KDM4C, CSF2, SIGLEC14, KIF11, ELMOD3, CXCR4, EIF3M, MS4A1, LILRB5, LMNB1, CD72, DLL4, CHRM3, BCL2L1, HELLS, KLRC1, PLA2G4A, CD160, CRTC3, DAXX, CD68, BST2, CCR7, FCAR, SYNM, LRRC32, MAPK7, CD14, PSAP, SRA1, GABARAP, SIRPG, CFHR3, MINPP1, CTBS, FYN, BTNL8, CNPY4, CLCN5, SIK1, NME8, NOS2, LAMP3, HAVCR1, ZAP70, CLEC17A, CSF1, SP100, TRAT1, ARHGAP10, NRP2, TFEC, FZD2, IGF2, FSTL1, CDKN3, CCL1, SELP, AQP3, KIR2DS2, MS4A2, P2RY14, NEFL, LONRF3, HLA-DMB, DUSP14, S100A8, RPS7, ITGA4, NUF2, MDH1, PTGER2, TNFAIP2, L1CAM, KLRG1, MICAL3, FCRL4, CFL1, IL17RA, CLEC10A, NDUFB9, TPK1, ATP10D, HIGD1A, RNASE2, PKD2L2, SELL, AKNA, MPL, AHCYL1, ABCB1, CARD8, HTR2B, PTGS1, ACAP1, ZCRB1, PILRA, SOX5, CNR2, CDC25C, DPYD, S100A12, ALDH9A1, DRC2, DHFR, CD36, IL3RA, PKM, LTC4S, RDX, MYL6B, FUT4, CD86, NCOA4, HSPA6, CDA, TRADD, AKT3, PSAT1, KIR3DL2, IKZF1, GPT2, FLT3LG, BZW2, HLA-DPA1, ITGA9, KIR3DL1, NFATC2IP, CFP, CREB5, EXOSC9, NOTCH3, PDCD1, SLC35B3, GPRC5C, NAA16, ACTG1, SERTAD2, FCRL5, PQBP1, NCAM1, ENC1, CEACAM3, SLC25A37, ITK, ATP5F1A, CCL14, HSD11B1, CEACAM8, CLEC1A, FST, RGS1, TACSTD2, OSBPL1A, HEY1, ULBP1, GSTA4, GZMA, XRCC6, GLIPR1, SMCO4, PTGDR2, DNAJC12, MAN1B1, TOX4, RYR1, LTK, IGFBP5, GZMH, FBXO30, YBX2, KIRREL3, APOBEC3A, RTKN2, GUSB, NCF1, RNF141, CDH2, GLS2, GPX1, GPR18, FASLG, ENPP1, TREML1, IL17RC, CD96, INKA2, IL12A, KANK2, KIR2DS5, ARHGAP25, RNF128, IL21R, MNDA, RPS9, IRF1, SIGLEC6, NIBAN3, GIPR, CCL3L1, CETN3, ICAM3, THUMPD2, PRC1, CD302, RETREG1, FGF18, SDCBP, RPS24, CBX6, BMI1, CTSG, ERBB3, COL5A3, CTSD, DAPK1, IARS1, ENG, ADA2, GEMIN6, DYRK2, SIGLEC9, GSS, CD69, ITGA2B, C1QB, B3GALT2, MPZL1, UQCRB, RAB38, RAB27B, GNAI1, AHSA1, DUSP2, IVNS1ABP, F12, CYLD, HLA-DQA2, GASK1B, FTL, DAPP1, LDB3, CD63, CCL5, MLST8, WIPF1, CPA3, NFKBIA, FOSL1, CD300LB, DCAF12, AQP9, FCRL2, TIMM13, AHNAK, KLF5, EIF4A1, DLEU7, MMP15, GPR137B, ESCO2, GPR27, C3AR1, MMP25, CXCR2, DARS1, HLA-DPB1, SIGLEC7, HDGFL2, IL18BP, FABP1, SLC7A7, TLR8, FCGR2C, NR4A3, CHST12, CD4, CREB1, SORL1, AKR7A3, TIPIN, C2CD4B, CHST15, IFITM2, CD22, CAVIN2, GZMM, ELMO2, GRIN1, GRB2, CDK5R1, HS3ST1, RAE1, TEX264, CD47, ADGRE3, CD7, SPIB, ABCD1, CD180, C1orf162, BTN3A2, ADGRE1, ANK1, ATP5F1B, AHCYL2, CD2, MARCO, CAPG, CNPY3, CASP5, GPR183, GATA2, HLA-DOB, ACADM, GNG7, MMD, STEAP4, CRYBB1, EGR3, CMA1, PDE4B, TRAF1, AMT, VNN1, ALOX15, SIGLEC5, DYNLL1, ASGR1, FES, HSPB6, ST3GAL6, RALB, MS4A6A, ADRM1, PDGFRL, DDX55, AICDA, RGS16, SEC14L1, CSE1L, CRTC2, TNFRSF11A, FRMD4A, IFT80, ADCY9, CDC5L, IL4R, CSRP2, TOGARAM2, MGAM, ITGAL, TAL1, BCL2, ABTB1, ATP6V1A, PRDX1, UPP1, CCNB1, ARHGAP15, ATM, DEPDC5, C1QC, CCL26, CYP27B1, PDE6C, MBP, ADAM8, CCL23, C5orf15, PDIA4, SNURF, LCORL, EZH2, CFLAR, KLHL7, GNLY, IL23A, BCL11B
Column: 13104_2025_7212_MOESM1_ESM.xlsx-Sheet1-Table_S1_List_of_Pancancer_immune_metagenes

Genes (5): CDK7, E2F4, E2F1, SMPD4, CDK4
Column: 13104_2025_7212_MOESM2_ESM.docx-0-Primers

Paper: PMC11987469
